Source: Rummagene, which extracts columns of genes from supplementary tables. Genes are given as human symbols even where the study used another organism, and not in the table's order.

Genes (8): C12orf57, C2, C3, C4A, C5, C6, C7, C9
Column: nihpp-2024.04.04.588115v1.nxml-Table_1-Compound

Paper: PMC11014618
